Paper: PMC6941958 (part 4 of 6)
Gene lists read by software from the paper's tables and supplementary files (Rummagene). Names were converted to human gene symbols, whatever the organism studied; row order is not kept.

Column: 41467_2019_13803_MOESM12_ESM.xlsx-Sheet_1-ensgene
Caption: driver genes (eg. observed amplification of oncogenes and deletion of tumor suppressors) (Supplementary Data **9**)  Supplementary Data 9
Genes (826): ABCA6, ABCA9, ABCC2, ABCC3, ABR, ACHE, ACSM2A, ACTBL2, ACTL6A, ACTL8, ADA, ADAM22, ADAMTS14, ADAMTS6, ADAMTSL5, ADCY8, ADH6, ADRA2C, AGMAT, AGT, AHNAK2, AHR, AKT3, ALDH1A1, ALDH2, ALG3, ALOX15B, AMOT, AMPD1, AMY1A, ANGPTL4, ANKRD35, ANLN, ANXA1, ANXA6, APBA2, ARHGAP11A, ARHGAP15, ARHGAP19, ARHGAP24, ARHGEF6, ARID3A, ARSI, ASF1B, ASPM, ATAD2, ATG2B, ATP2C2, AURKB, B2M, B3GNT3, B3GNT7, BASP1, BCL2, BCL2L12, BCO2, BID, BIRC5, BLM, BRCA1, BRCA2, BRI3BP, BRIP1, BRIX1, BRSK1, BUB1B, C14orf132, C14orf180, C18orf54, C1QB, C1QC, C1orf116, C1orf162, C1orf226, C3, C5AR1, C5orf34, CABP4, CACNA2D2, CACNG4, CADM3, CARD16, CASP7, CATSPERB, CBLN2, CBX3, CC2D2B, CCDC102B, CCDC18, CCL13, CCL20, CCNA2, CCNB1, CCNB2, CCND1, CCNE1, CCNE2, CCNI2, CCR6, CD101, CD163, CD177, CD300C, CD300LG, CD33, CD34, CD37, CD52, CD55, CD69, CD70, CD79B, CD93, CDC25A, CDC42EP1, CDC45, CDC6, CDC7, CDCA2, CDCA3, CDCA4, CDCA5, CDH13, CDH3, CDH5, CDH6, CDH7, CDK1, CDK4, CDKN2A, CDKN2B, CDKN3, CDT1, CELSR1, CENATAC, CENPA, CENPE, CENPF, CENPH, CENPK, CENPO, CENPW, CEP170, CEP55, CFAP20DC, CHAF1A, CHEK1, CHGA, CHTF18, CIDEC, CIT, CKAP2, CKS2, CLDN2, CLEC1A, CLEC5A, CLIP3, CMKLR1, CNRIP1, CNTN4, CNTNAP3, COL11A1, COL1A1, COL23A1, COL4A3, COL6A3, COLEC10, COMP, CORO2A, CPA4, CPM, CPSF3, CREB5, CRIP1, CRLF1, CRTAM, CRYM, CSF1R, CSF2, CTXN1, CXCL10, CYGB, CYP17A1, CYP3A5, CYP7B1, CYSLTR2, DACT2, DCHS1, DCLK1, DCN, DEGS2, DEPDC1, DEPDC1B, DEPDC7, DGKI, DHX34, DIAPH3, DIRAS1, DIRAS2, DIXDC1, DLGAP5, DMD, DNA2, DNASE1L3, DNM3, DOCK10, DOCK2, DOK3, DORIP1, DPY19L1, DPYSL2, DPYSL3, DSCC1, DTL, DTYMK, DUOXA1, DYNC2H1, DYNLRB2, E2F1, E2F2, E2F6, E2F7, EBF1, EBI3, ECT2, EFHC1, ELF3, ELFN2, ELMO1, EML1, ENTPD2, ENTPD8, EPHA2, EPHA4, EPHX3, EPS8L1, ERBB2, EREG, ERG, ESAM, ESCO2, ESPL1, ESRP1, ETNK2, ETV1, EVPL, EXO1, EYA2, EZH1, EZH2, F10, F13A1, F2RL2, F5, F7, F8, FAM110B, FAM162B, FAM163A, FAM167B, FAM171A2, FAM43A, FANCC, FANCD2, FANCI, FAS, FAT3, FBLN5, FBN3, FBP1, FBXO15, FBXO5, FCER1A, FCER1G, FCGR3A, FCHO2, FCHSD1, FCN1, FCRLA, FEN1, FER1L6, FEZ1, FGD5, FGR, FHL1, FHL5, FILIP1, FIRRM, FLI1, FLRT2, FOXM1, FRY, FSTL3, FUT3, FUT8, FXYD1, FXYD6, FYN, FZD2, G0S2, GABBR2, GABRB2, GALNT7, GARIN2, GARNL3, GCG, GDPD5, GEN1, GET4, GGCT, GGTLC1, GIMAP1, GIMAP4, GIMAP5, GINS1, GINS2, GJA5, GJB6, GNA14, GNLY, GOLGA7B, GP1BA, GPM6A, GPR161, GPR19, GPR35, GPR37, GPR65, GPRC5A, GPRIN1, GPSM2, GPX3, GRB7, GRIN2C, GRTP1, GTPBP4, GTSE1, GUCY1A2, GZMM, H2AX, H2AZ1, H3-3A, HAL, HAP1, HELLS, HES2, HES6, HEY2, HIGD1B, HJURP, HK3, HKDC1, HLF, HMBS, HMGB2, HMGB3, HMGCL, HMMR, HPGDS, HPS3, HROB, HSD17B13, HSD17B14, HSP90AA1, HSP90B1, HSPA12B, HSPA6, HTR1D, HVCN1, ICAM1, ICAM5, IDI2, IER5L, IFFO2, IFIT2, IFNE, IGF2BP2, IGF2BP3, IGFBPL1, IGSF6, IGSF9, IKZF2, IL10RA, IL2RA, IL4I1, IL7R, INPP5D, INPP5K, IQGAP2, IRAG2, IRF5, IRS1, IRS4, IRX1, ISYNA1, ITGA10, ITGA2, ITGA3, ITGAL, ITGB4, ITK, ITPR1, JAG2, JAM3, KCNA3, KCNE4, KCNJ2, KCNQ3, KIF14, KIF15, KIF18B, KIF19, KIF20A, KIF20B, KIF24, KNTC1, KPNA2, KRT13, KRT15, KRT16, KRT19, KRT5, KRT6C, KYNU, LAD1, LAMB3, LAMC2, LAPTM5, LAYN, LBX2, LCN2, LCP2, LEMD1, LIFR, LIG1, LIMD2, LIMS2, LIN9, LINGO2, LMCD1, LMNB1, LMNB2, LOX, LRATD2, LRG1, LRP2BP, LTBP1, LTC4S, LUM, LY86, LYAR, MACC1, MAD2L1, MAFF, MAMLD1, MAN1C1, MAP1A, MAP1B, MARVELD2, MASTL, MATN2, MCAM, MCC, MCM10, MCM2, MCM6, MCM7, MCM8, MEGF9, MEIS1, MEOX1, MET, MFAP2, MGAT3, MGP, MIPEP, MKI67, MLPH, MLXIPL, MMP1, MMP16, MMP17, MPHOSPH9, MRPL23, MRTO4, MTBP, MTHFD1L, MTMR11, MUC2, MX1, MYB, MYBL2, MYBPH, MYCT1, MYH10, NAV3, NCAPG, NCAPH, NCOA7, NDRG1, NEGR1, NEIL3, NEK2, NEURL1B, NGEF, NGF, NGFR, NIBAN1, NLRP3, NOD1, NOL10, NOP10, NPAS1, NPTXR, NR1D1, NT5DC2, NTNG1, NUDT1, NUF2, NUP155, NUSAP1, OAS2, OASL, OIP5, OTOS, OTUB2, P2RY1, P2RY12, P2RY14, PADI2, PAH, PALM, PALM3, PALMD, PAPLN, PAPPA, PAQR7, PAXIP1, PBK, PCDH1, PCDH12, PCDH17, PCDHA4, PCNA, PCSK4, PDE4C, PDGFRB, PDIA5, PDK4, PDLIM2, PDLIM3, PDLIM4, PER2, PGAM5, PGM5, PHF19, PHLDA2, PHLDA3, PID1, PIERCE1, PKP1, PLAG1, PLCB2, PLCD3, PLD4, PLEKHO1, PLK1, PLP2, PLXND1, PMP22, PNMA2, PNPLA7, POC1A, POLA2, POLB, POLD1, POLE, POLQ, PON2, POPDC1, PPIAL4G, PPM1H, PPP1R1B, PRC1, PRELP, PREX1, PRIM2, PRR11, PRR15, PRRT4, PRSS1, PRSS3, PSMC3IP, PSMG3, PSRC1, PTAFR, PTGIR, PTPRC, PTPRN, PTPRN2, PTPRS, PUS1, PWWP3B, PXMP2, QSOX1, RAB17, RAB32, RACGAP1, RAD23B, RAD51, RAD51AP1, RADX, RAMP1, RANBP1, RANBP3L, RASD2, RASGRP4, RASIP1, RASL10A, RASSF2, RBMS3, RBP4, RBPMS, RCC1, REC8, RECQL4, REEP2, REN, RENBP, RFC4, RFC5, RFWD3, RGS16, RGS4, RGS9, RHOBTB2, RIBC2, RIN3, RIT1, RNASE1, RNASEH1, ROBO4, ROR1, RPL39L, RRM1, RRM2, RTKN2, RTN4RL1, RUMY1, RUMY2, RUMY4, RXRG, RYR2, S1PR1, SAA2, SAC3D1, SACK1A, SACK1D, SARDH, SASS6, SCARF1, SCD, SCN2B, SCN4B, SDC2, SDK1, SDK2, SDR16C5, SEC14L2, SEC61G, SELL, SELPLG, SEMA3D, SEMA3G, SERF2, SERPINA11, SFXN1, SH2B3, SHCBP1, SHROOM4, SIGLEC1, SIGLEC7, SIRPA, SKA1, SKA3, SKP2, SLAMF1, SLAMF8, SLC13A1, SLC15A1, SLC16A2, SLC26A4, SLC26A7, SLC27A6, SLC29A4, SLC2A5, SLC2A6, SLC2A9, SLC6A14, SLC7A5, SLC7A7, SMC2, SMPDL3A, SNRK, SOBP, SORBS2, SOSTDC1, SPAG5, SPDYC, SPHK1, SPMIP5, SPOCK1, SPOCK2, SPP1, SREBF1, SRPX2, SSPN, SSX2IP, STING1, STMN1, STMN2, STOX2, SUV39H2, SYCE1L, SYN1, SYNE1, SYTL5, TACC3, TBC1D2, TBX3, TBXAS1, TCEAL5, TCF4, TCL1A, TCOF1, TFPI2, TGFBR1, TGFBR3, TIE1, TIMP1, TIPE2, TK1, TM4SF19, TMC6, TMEM100, TMEM119, TMEM130, TMEM140, TMEM145, TMEM171, TMEM201, TMEM204, TMEM215, TMEM220, TMEM232, TMEM59L, TMEM92, TMPO, TMPRSS6, TNC, TNFRSF1B, TNFRSF9, TNFSF4, TNFSF9, TNS3, TP73, TPX2, TRAIP, TRIM21, TRIM47, TRIP13, TRNP1, TROAP, TRPM3, TSHR, TSPAN33, TSPAN4, TTBK2, TTC36, TTC39B, TTF2, TTK, TUSC3, TXNRD1, UBE2C, UBE2L6, UBE2O, UBE2S, UBE2T, UBXN11, UGT2B7, UPP1, UQCC6, USP2, VASH1, VAV3, VCAN, VGLL1, VGLL3, VNN1, VRK1, VSIG1, VSIG2, WARS1, WASF1, WASF3, WDHD1, WDR62, WDR76, WNT10A, WNT2B, WNT7B, XDH, XPR1, XRCC2, XRCC3, ZBTB16, ZCCHC12, ZEB1, ZEB2, ZMYND10, ZNF124, ZNF367, ZNF552, ZNF695, ZWINT

Column: 41467_2019_13803_MOESM10_ESM.xlsx-Sheet_1-Gene_Symbol
Caption: Among 3310 oncogenic mediators in 18 cancer types, we saw that 11**7**  Supplementary Data 7
Genes (1162): A2M, ABAT, ABCC2, ABCC3, ABCC9, ABI3, ABI3BP, ABLIM3, ABR, ABTB3, ACOT7, ACSL5, ACVRL1, ADA2, ADAM19, ADAM23, ADAMTS14, ADAMTS5, ADAMTS7, ADAMTS9, ADAMTSL2, ADAMTSL3, ADCY2, ADCY4, ADGRA2, ADGRE1, ADGRF4, ADGRF5, ADGRL4, ADRA1B, ADRA2C, AEBP1, AFAP1L1, AFAP1L2, AFF3, AGR2, AGR3, AHNAK2, AIM2, AIMP2, AKAP12, AKAP13, AKNA, AKT3, ALB, ALDH2, ALDH3B1, ALOX15, ALOX5, AMPH, ANGPTL4, ANK2, ANKRD35, ANKS1B, ANXA2, ANXA9, APBA2, APBB1IP, APCDD1, APLNR, APP, AQP1, AQP5, ARAP3, ARHGAP15, ARHGAP18, ARHGAP19, ARHGAP23, ARHGAP25, ARHGAP45, ARHGAP6, ARHGEF17, ARHGEF6, ARID3A, ARID5A, ARL14, ARMCX2, ARMH1, ARSI, ATAD5, ATP10A, ATP1B2, ATP2A3, ATP6V1C2, ATP7B, AURKA, AURKB, AVPR2, AXIN2, B3GNT7, BARD1, BCAN, BCAS1, BCL2, BCL2L1, BCL6B, BCO2, BHLHE40, BIK, BIN2, BMAL1, BMAL2, BMP1, BMP2, BMP6, BMP8A, BNC1, BNIPL, BOC, BOP1, BRCA2, BRSK1, BST1, BST2, BTK, BUB1, BUB1B, C14orf132, C16orf89, C1QB, C1QC, C1QTNF7, C1orf35, C3, C3AR1, CA9, CACNA1D, CACNA1H, CACNA2D1, CACNA2D2, CADPS2, CALD1, CALHM6, CAPG, CAPN9, CARMIL2, CASQ2, CAV2, CBFA2T2, CBLN1, CBLN4, CBX2, CBX4, CBX7, CCDC102B, CCDC150, CCDC18, CCDC57, CCDC73, CCL11, CCL18, CCL2, CCL3, CCL4, CCL5, CCNA1, CCND1, CCND2, CCR1, CCR6, CCT7, CD177, CD1C, CD200, CD200R1, CD244, CD247, CD300C, CD302, CD33, CD34, CD38, CD55, CD69, CD93, CDC20, CDC25B, CDC6, CDCA2, CDH11, CDH13, CDH16, CDH2, CDH23, CDH3, CDH5, CDKN2C, CDKN3, CDON, CDT1, CELSR1, CEMIP, CENATAC, CENPA, CENPF, CENPL, CEP55, CFAP61, CGN, CHGA, CHL1, CHRNA4, CHST9, CHTF18, CIDEC, CIITA, CIT, CKAP2L, CKS2, CLDN1, CLDN5, CLEC14A, CLEC1A, CLEC3B, CLIC6, CLIP3, CLIP4, CMKLR1, CMYA5, CNIH3, CNN1, CNRIP1, CNTN4, COL11A1, COL12A1, COL13A1, COL14A1, COL1A2, COL23A1, COL24A1, COL4A1, COL6A3, COL6A6, COMP, CORO2B, COX6C, COXFA4L2, CPA4, CPLX2, CPXM2, CREB3L1, CREB5, CRHBP, CRISPLD2, CRLF1, CRTAM, CRY2, CRYM, CSF1R, CSF2, CSGALNACT1, CSMD2, CST7, CTLA4, CTSG, CUBN, CX3CL1, CX3CR1, CXCL12, CXCL13, CXCL17, CXCL8, CXCR5, CYBRD1, CYCS, CYP26B1, CYRIA, CYSLTR1, CYYR1, DAAM2, DACT2, DACT3, DCHS1, DCLK1, DDC, DDR1, DDR2, DEFB132, DEPDC7, DGKI, DHRS3, DHX36, DIAPH3, DIXDC1, DKK2, DKK3, DLC1, DLGAP5, DLL4, DLX1, DMGDH, DMRTA2, DNAH1, DNAJC2, DNAJC5B, DNER, DNM3, DNMT1, DOCK10, DOCK11, DOCK2, DOK6, DPP4, DPY19L1, DPYSL2, DPYSL3, DPYSL5, DSC3, DUSP5, DYSF, DZIP1L, E2F2, E2F5, E2F8, EBF1, EBI3, ECE1, ECE2, EDIL3, EDN3, EDNRA, EFEMP1, EFHC1, EGLN3, EHF, ELAVL2, ELMO1, ELOC, EMILIN1, EML1, EML6, ENG, ENO1, ENPP2, ENTPD1, ENY2, EPAS1, EPB41L2, EPDR1, EPHA2, EPHA3, EPHA4, EPHB3, EPS8L1, ERBB2, ERG, ERMN, ESAM, ESPN, ESR1, ESRP1, ETNK2, EXO1, EYA2, EZH2, F10, F13A1, F7, FAM110B, FAM13C, FAM178B, FAM43A, FAM78A, FANCA, FANCB, FANCC, FAS, FAT3, FBLIM1, FBLN5, FBN3, FBP1, FBXL7, FBXO5, FCGR1A, FCGR3A, FCN1, FCRLA, FEZ1, FEZF1, FGD5, FGF2, FGR, FHL1, FILIP1, FITM1, FLI1, FLRT2, FLT1, FLT4, FMO2, FOXF1, FPR1, FPR2, FRMPD2, FRZB, FSTL3, FXYD6, FYB2, FYCO1, FYN, FZD2, GABBR2, GALNT5, GALNT7, GAPDH, GAPT, GAS7, GATA3, GBP5, GIMAP1, GIMAP4, GIMAP5, GIMAP8, GINS2, GINS4, GIPC3, GJB2, GJB3, GJC1, GLDC, GLI2, GLI3, GLYATL1, GNA14, GNAI1, GNAO1, GNG2, GNG4, GOLGA7B, GP2, GPC6, GPIHBP1, GPR19, GPR65, GPRIN1, GPSM2, GPX3, GRAP2, GRB7, GREM1, GREM2, GRID2IP, GRIK3, GRIK4, GRK5, GRTP1, GSDME, GUCA2B, GUCY1A2, GYPC, HAVCR2, HCK, HCLS1, HECW1, HECW2, HEPACAM, HEPACAM2, HEY2, HJURP, HK3, HKDC1, HLA-DMB, HLA-DOA, HLA-DQA2, HLA-DQB1, HLA-DRA, HLA-DRB1, HLF, HLX, HMGA1, HMGA2, HMGB2, HMGCL, HOXA10, HOXC8, HPCAL1, HPDL, HPX, HRH1, HROB, HS3ST1, HS3ST3A1, HSD17B14, HSPA12A, HSPA12B, HSPB6, HTR1D, ICAM2, ICAM5, IFFO1, IFFO2, IFI35, IFIT2, IGDCC4, IGF2BP2, IGF2BP3, IGFBP6, IGSF11, IKZF1, IL10RA, IL12RB2, IL16, IL17RD, IL1RAP, IL21R, IL6ST, IL7R, INA, INAVA, INF2, INPP5D, INSYN1, IQGAP2, IRAG1, IRAG2, IRF4, IRF7, IRF8, IRX1, ISG15, ITGA1, ITGA11, ITGA2, ITGA7, ITGA9, ITGAM, ITGB3, ITK, ITPR1, ITPR3, ITPRIPL1, JAM2, JAM3, JAML, JAZF1, KANK2, KANK3, KCNA3, KCNB1, KCNE4, KCNH1, KCNJ16, KCNJ2, KCNJ5, KCNJ8, KCNQ1, KCNS3, KCTD12, KDR, KIAA1755, KIF14, KIF18B, KIF22, KIF24, KIF26B, KIFC1, KIFC2, KITLG, KLF11, KLF4, KLF9, KLHL29, KLHL6, KLK10, KLK4, KRT13, KRT15, KRT16, KRT18, KYNU, LAD1, LAIR1, LAMA2, LAMB3, LAPTM4B, LAPTM5, LAYN, LBX2, LCP2, LDB2, LDLRAD3, LEP, LGI4, LHFPL6, LHX1, LHX6, LIFR, LILRA2, LILRA6, LILRB1, LILRB2, LIMS2, LIX1L, LMNB2, LMO3, LOXL2, LPAR5, LPL, LPP, LRCH2, LRP1, LRP2, LRP4, LRRC31, LRRC32, LRRK2, LRRN2, LSAMP, LTBP1, LY6G6C, LY9, LYPD6B, MAD2L1, MAFF, MAG, MAGI1, MAGI3, MAN1C1, MAOA, MAP1B, MAP2, MAP3K3, MAP3K6, MAPK10, MARCO, MAST1, MATK, MATN2, MCAM, MCC, MCM2, MCM3, MCM5, MCM6, ME3, MECOM, MEF2C, MEF2D, MEGF9, MEI1, MEIS1, MELTF, MEOX1, MEOX2, MEST, MET, METRNL, MEX3A, MFSD2A, MGAT5B, MICAL2, MIPEP, MITF, MKI67, MKRN3, MLPH, MMEL1, MMP10, MMP16, MMP28, MMRN2, MNDA, MPDZ, MPEG1, MPPED2, MRGPRF, MS4A1, MS4A4A, MS4A7, MSLN, MSR1, MT1F, MTHFD1L, MUC1, MUC2, MUC20, MUC21, MUC4, MXI1, MYBPH, MYH11, MYH7B, MYLK, MYO10, MYO1F, MYRIP, NAA20, NAB2, NAPSA, NAT1, NBL1, NCAM2, NCAPH, NCKAP1L, NDRG2, NEFH, NEGR1, NEIL3, NELL2, NES, NEURL1B, NFAM1, NFATC2, NFIC, NGEF, NGFR, NIBAN1, NKD1, NLRP3, NMNAT2, NOD1, NOL10, NOL3, NOS3, NOTCH3, NOTCH4, NOX4, NPR1, NPR3, NR3C1, NR5A2, NRG1, NRG2, NRN1, NRP1, NRP2, NT5DC3, NTM, NTNG1, NTRK3, NUDT1, OAF, OGDHL, ONECUT2, OSBPL10, OTX1, P2RY10, P2RY6, P4HA3, PAG1, PALM, PALM2AKAP2, PAPLN, PAPPA, PAQR6, PARP12, PARVG, PAX5, PBK, PCCA, PCDH10, PCDH17, PCDH7, PCK1, PCLAF, PCSK5, PDCD10, PDE1C, PDE2A, PDE3A, PDE4B, PDGFRA, PDIA5, PDLIM2, PDLIM3, PDLIM4, PDSS1, PDZK1IP1, PDZRN3, PEAR1, PEX11G, PFKP, PGLYRP2, PGR, PHF21B, PHGR1, PHLDA2, PHLDA3, PHLDB2, PHYHIP, PID1, PIF1, PIK3CG, PIK3R5, PIMREG, PKMYT1, PLA2G4F, PLA2R1, PLAUR, PLCD3, PLCL1, PLCL2, PLEKHA7, PLEKHN1, PLEKHO2, PLIN2, PLPP4, PLPPR3, PLXNC1, PLXND1, PMEPA1, PMP22, PNMA2, PNMA8B, PNPLA7, PODN, POLA2, POLE2, POLQ, PON2, POPDC1, POU2F2, PPFIA4, PPM1G, PPM1L, PPP1R16B, PRC1, PRDM16, PREX1, PRICKLE1, PRICKLE2, PRIM2, PRKCA, PRKCB, PRKCQ, PRKDC, PRKG1, PRR15, PRR15L, PRRX1, PSMD2, PSMG3, PTGFR, PTPN22, PTPRC, PTPRE, PTPRM, PTPRN, PTPRN2, PTPRO, PTPRS, PTPRU, PTPRZ1, PTTG1, PXMP2, PXMP4, QTGAL, RAB17, RAB20, RAB8B, RAD54B, RAMP1, RAMP3, RASD1, RASD2, RASGRF1, RASGRP3, RASGRP4, RASL10A, RASSF2, RBL1, RBM47, RBMS2, RBP4, RBPMS, RBPMS2, RCSD1, RDH5, REC8, RELN, RFC3, RFC5, RFTN1, RFTN2, RGS13, RGS16, RGS20, RGS4, RGS5, RHOBTB2, RHOJ, RHOV, RIMS3, RIN1, RNASE1, RNASEH2A, ROBO4, ROR1, RRM2, RSPO1, RTEL1, RTN1, RTP4, RUNX1T1, RUSC2, RXRG, RYR2, S100A11, S100A16, S100A2, S100A8, S1PR1, SAA1, SAA2, SAA4, SACK1A, SALL2, SCARF1, SCARF2, SCEL, SCG2, SCG3, SCML2, SCN2B, SCN4B, SDC3, SDK2, SEC14L2, SEL1L3, SELL, SELPLG, SEMA3D, SEMA3G, SEMA6B, SEMA6D, SEMA7A, SENP2, SERPINA1, SERPING1, SETBP1, SFN, SFTPB, SGIP1, SGO1, SGO2, SH2D3C, SH2D4A, SH2D5, SHANK2, SHANK3, SHISAL1, SIGLEC11, SIGLEC14, SIGLEC5, SIGLEC7, SIGLEC8, SIGLEC9, SIRPB1, SIRPG, SLAMF7, SLC11A1, SLC13A1, SLC15A3, SLC16A3, SLC1A3, SLC1A5, SLC22A11, SLC25A21, SLC27A4, SLC27A6, SLC2A5, SLC2A9, SLC34A2, SLC35F2, SLC38A11, SLC43A3, SLC44A4, SLC45A2, SLC49A3, SLC4A11, SLC7A5, SLC7A7, SLC7A8, SLC8A1, SLC9A9, SLCO2A1, SLIT2, SLIT3, SMC4, SMYD5, SNAI3, SNAP25, SNX20, SOBP, SOD3, SORBS2, SORCS2, SOX11, SOX17, SOX18, SOX7, SPARC, SPARCL1, SPATA18, SPATS2, SPDEF, SPEF1, SPINT1, SPOCD1, SPOCK1, SPOCK2, SPON1, SPP1, SPRY2, SRARP, SREBF1, SRPX2, ST6GALNAC1, ST6GALNAC3, STAC2, STARD13, STARD8, STEAP4, STING1, STOX2, STRA6, STX1A, SULT1C4, SUSD4, SV2B, SVIP, SYN1, SYN2, SYNE1, SYNGR3, SYT11, SYT9, TACR1, TACSTD2, TAF7L, TAGAP, TAL1, TAMALIN, TAP1, TAP2, TBC1D2, TBC1D7, TBC1D9, TBX3, TBXAS1, TCF19, TCF4, TCF7L1, TCF7L2, TCL1A, TESMIN, TET1, TF, TFF1, TGFB1I1, TGFB3, TGFBR3, TGM1, THBS4, THEMIS, THRB, TIAM1, TIE1, TIPE2, TIPIN, TJP3, TK1, TK2, TKT, TLR4, TLR7, TM4SF18, TM4SF19, TMC5, TMEFF1, TMEM100, TMEM108, TMEM140, TMEM145, TMEM156, TMEM158, TMEM184A, TMEM231, TMEM45A, TMEM79, TMEM97, TMPRSS3, TMPRSS6, TMTC1, TNC, TNFAIP2, TNFRSF1B, TNS2, TNS3, TNXB, TOP2A, TPO, TPRG1, TPX2, TRAF5, TREM1, TREM2, TRIM59, TRIP13, TRPS1, TSC22D3, TSHZ2, TSPAN18, TSPAN4, TSPYL5, TTC28, TTC36, TTC39A, TTF2, TTK, TTR, TTYH3, TUB, TUBA1B, TUBA1C, TUBB, TUSC3, UBA7, UBD, UBE2C, UBE2O, UBL3, UBXN11, UCK2, UHRF1, ULBP2, UNC5B, USP18, UST, VAMP5, VASH1, VGLL3, VIPR1, VSIG4, VWA2, VWCE, WAS, WDFY4, WDR91, WIF1, XBP1, XDH, XRCC2, XRCC3, ZBTB16, ZCCHC24, ZEB1, ZEB2, ZFPM2, ZG16B, ZIC1, ZNF304, ZNF423, ZNF469, ZNF521, ZNF528, ZNF541, ZNF572, ZNF831, ZNF93, ZYG11A
